Source: Rummagene, which extracts columns of genes from supplementary tables. Genes are given as human symbols even where the study used another organism, and not in the table's order.

Genes (296): ABCA10, ABCA12, ABCA9, ABI3BP, ABL1, ABR, ADAMTSL3, ADAMTSL4, ADNP2, AFDN, AFG2A, AGRN, AHDC1, AKAP9, ALDOA, AMIGO2, ANKRD18A, AP2A1, APLP2, APPL2, ARFGAP2, ARL15, ARMC12, ASTN1, ATG9B, ATM, ATOH1, ATP6V1H, ATR, B3GAT1, BBS12, BCL10, BCLAF1, BCORL1, BEGAIN, BICRA, BLTP2, BOC, BPTF, BRD9, C1QTNF5, C1orf116, C3, CACNA1C, CACNA1F, CAPN15, CAT, CAVIN2, CCDC102A, CCHCR1, CCN6, CDK13, CDNF, CDX4, CEP162, CEP250, CEP350, CFAP58, CHD7, CHIT1, CLCF1, CLRN1, CNDP2, CNTNAP1, COBLL1, COL6A3, COL9A2, COLEC11, CORO6, CPEB2, CPLANE1, CREBZF, CRYBA1, CTDP1, CTNND1, CUBN, CYLC1, CYP11B2, CYP2D6, DDX31, DDX39A, DLC1, DMAC2L, DMAP1, DMKN, DNAH7, DNHD1, DPT, DSPP, ELK3, ELOA, EN2, ENTPD7, ENTREP1, EPHA2, EPHA5, ERI1, EXD3, FAAP100, FANCE, FGD2, FGFR1, FN1, FRMPD3, FUT8, FYB2, GAB3, GAL3ST3, GALR1, GOLGA6L2, GPC5, GPRIN2, GRIN3B, H2BC5, H4C5, HIPK1, IGDCC4, IGSF3, ILF3, INSR, INTS2, ITGAM, ITIH6, IVL, JADE2, JPH2, JPH4, KCNN3, KCNQ5, KIF15, KIF18B, KIF3B, KIR2DL3, KISS1R, KLF7, KLK12, KMT2A, KMT2C, KRI1, KRR1, KRTAP4-9, LDB3, LEP, LILRA2, LMTK1, LMTK3, LRFN5, LRRFIP1, LRTM3, LSM14A, MAGEB18, MAGI2, MAGI3, MAML2, MAP2K1, MASP2, MB21D2, MBOAT4, MCTP1, MDGA2, MEA1, MED12L, MED24, MEGF8, MEGF9, MFSD6, MOGAT1, MRPL19, MRPS14, MUC12, MUC13, MUC16, MUC6, MUC7, MYRF, NAGS, NALF1, NBEA, NBEAL1, NETO2, NF2, NKD2, NLRP2, NTRK3, OBP2B, OGT, OR13C8, OTOG, OTUD7A, P2RX2, PARP2, PAWR, PAXIP1, PCDH10, PCDH19, PCNX2, PCOLCE2, PLEC, PLEKHO1, PLXNB3, POLR1B, POLR3B, POMK, POU5F1, PPP1R16B, PRDM2, PRSS16, PRSS3, PRSS36, PRTN3, PSD, PSD3, PSMA2, PSTPIP2, PTGER4, RBM15B, RBM39, RGL1, RGS21, RHBDF2, RIN1, RIPOR1, RNF114, RNF146, RNF19B, RNPS1, ROM1, RRS1, RSAD1, RSL1D1, SBF1, SEC23A, SEC24C, SEMA6B, SENP6, SHROOM2, SLC13A5, SLC16A10, SLC19A2, SLC28A1, SLC43A2, SLC44A3, SLC4A1, SLC60A2, SMARCA2, SORL1, SPATA31G1, SPRED3, SPTLC3, SRRD, SUFU, SYCN, SYDE1, SYN2, SYT7, SZT2, TAF4, TBX18, TENT4B, TERT, TET2, TFB2M, TICAM2, TLE3, TLR7, TMEM145, TOPORS, TRPS1, TRRAP, TSNAXIP1, TXNRD3, TYRP1, UBQLN4, UBXN11, USF2, USP25, USP6NL, VIL1, VNN2, VPS13B, VPS45, VPS9D1, WDPCP, WWC3, XPR1, YBX2, ZBTB12, ZFHX3, ZFP37, ZFP42, ZMIZ2, ZNF227, ZNF384, ZNF397, ZNF541, ZNF579
Column: Table_2.xlsx-snv_indel-Gene_symbol
Caption: Click here for additional data file

Genes (5): CHEK2, DPYD, PRSS1, UGT1A1, UGT1A3
Column: Table_1.xlsx-germline_snv-Gene_symbol
Caption: The original contributions presented in the study are included in the article’s **Supplementary Material**  Click here for additional data file

Paper: PMC8484748
